Paper: PMC13801183
Source: Rummagene, which extracts columns of genes from supplementary tables. Genes are given as human symbols even where the study used another organism, and not in the table's order.

Column: v1.xml-Table_1-Interleukin_Pathway
Genes (7): IL10, IL13, IL17A, IL18, IL22, IL37, IL6

Column: v1.xml-Table_2-Target_Pathway
Genes (6): IL10, IL13, IL17A, IL18, IL22, IL37
